Paper: PMC11618686 (part 2 of 12)
Source: Rummagene, which extracts columns of genes from supplementary tables. Genes are given as human symbols even where the study used another organism, and not in the table's order.

Column: 42003_2024_7289_MOESM4_ESM.xlsx-Fig_1c_3_xls-names
Genes (2046): AAK1 AAMP ABCF1 ABHD17A ABI3 ABRACL ABTB1 ACAA1 ACADVL ACAP1 ACIN1 ACP1 ACSL1 ACTB ACTG1 ACTR10 ACTR2 ACTR3 ADA2 ADAM10 ADAR ADCY7 ADD1 ADD3 ADGRG3 ADI1 ADIPOR1 ADISSP ADM ADPGK ADRM1 ADSS2 AFTPH AGTRAP AHCTF1 AHNAK AHSP AIF1 AIMP1 AK2 AKAP13 AKAP9 AKIRIN2 AKNA AKR1A1 ALAS2 ALDH1A2 ALDH2 ALKBH7 ALOX5 AMBRA1 AMD1 ANAPC11 ANAPC16 ANAPC5 ANKRD49 ANP32B ANP32E ANPEP ANXA1 ANXA2 ANXA5 ANXA6 ANXA7 AOAH AP1S2 AP2M1 AP2S1 AP3B1 APEX1 APLP2 APMAP APOBEC3C APOBEC3G APOL3 APOL6 APPL1 APRT AQP9 ARAP1 ARAP2 ARB2A ARF1 ARF3 ARF6 ARGLU1 ARHGAP26 ARHGAP4 ARHGAP45 ARHGDIA ARHGDIB ARHGEF1 ARHGEF2 ARHGEF3 ARHGEF6 ARID4B ARIH2 ARL14EP ARL4C ARL6IP1 ARL6IP5 ARLN ARPC1B ARPC2 ARPC3 ARPC4 ARRDC1 ARRDC3 ATF4 ATF7IP ATG12 ATG16L2 ATG2A ATM ATOX1 ATP11B ATP1A1 ATP1B3 ATP5F1A ATP5F1B ATP5F1C ATP5F1D ATP5F1E ATP5IF1 ATP5MC1 ATP5MC2 ATP5MC3 ATP5ME ATP5MF ATP5MG ATP5MJ ATP5MK ATP5PB ATP5PD ATP5PF ATP5PO ATP6AP2 ATP6V0E1 ATP6V1B2 ATP6V1E1 ATP6V1F ATP6V1G1 ATRAID ATRX ATXN2L ATXN7L3B AUP1 AURKAIP1 AZI2 B2M BACH1 BANF1 BASP1 BAX BAZ1A BAZ1B BBLN BBX BCAP31 BCAS2 BCCIP BCL2A1 BCL2L1 BCL3 BCL6 BDP1 BEST1 BIN2 BIRC2 BIRC3 BIRC6 BLOC1S1 BLOC1S6 BLTP1 BLVRA BLVRB BNIP2 BNIP3L BPGM BPTF BRD7 BRD8 BRI3 BRK1 BST2 BTAF1 BTF3 BTF3L4 BTK BTN3A1 BTN3A2 BTNL8 BUB3 BZW1 C11orf21 C11orf58 C12orf57 C12orf75 C14orf119 C16orf54 C19orf38 C19orf53 C1D C1QBP C1orf162 C5AR1 C6orf62 C9orf72 CA1 CACYBP CALCOCO2 CALM1 CALM2 CALM3 CALR CAMTA1 CANX CAP1 CAPG CAPN1 CAPN2 CAPNS1 CAPRIN1 CAPZB CARD16 CARD8 CARS2 CASP8 CAST CBR1 CBX1 CBX3 CCAR1 CCDC12 CCDC174 CCDC186 CCDC28A CCDC59 CCDC82 CCDC85B CCDC88A CCDC88C CCL4 CCL5 CCM2 CCND3 CCNI CCNL1 CCNL2 CCNY CCSER2 CCT2 CCT3 CCT4 CCT5 CCT6A CCT7 CCT8 CD14 CD164 CD2 CD247 CD300A CD300E CD300LF CD302 CD36 CD37 CD3D CD3E CD3G CD4 CD44 CD47 CD48 CD52 CD53 CD58 CD69 CD7 CD74 CD79B CD81 CD86 CD93 CD99 CDC37 CDC42 CDC42EP3 CDC42SE1 CDC50A CDC5L CDC73 CDK2AP2 CDKN2D CEBPB CEBPD CEBPZ CEBPZOS CEP350 CEP57 CERS2 CERT1 CFD CFL1 CFLAR CFP CGGBP1 CHCHD1 CHCHD10 CHCHD2 CHCHD3 CHCHD7 CHD3 CHD4 CHD8 CHD9 CHMP1A CHMP1B CHMP3 CHMP4B CHORDC1 CHP1 CHRAC1 CHST11 CHSY1 CHURC1 CIAO1 CIAO2A CIAO2B CIB1 CIMAP1B CIRBP CISD3 CITED2 CKLF CLDND1 CLEC12A CLEC2D CLIC1 CLINT1 CLK1 CLNS1A CLTA CLTB CLTC CMC1 CMPK1 CMTM2 CMTM3 CMTM6 CMTM7 CNBP CNDP2 CNIH1 CNOT1 CNOT2 CNOT6L CNOT7 CNTRL COA3 COMMD6 COMMD8 COMMD9 COMT COP1 COPE COPS2 COPS3 COPS5 COPS6 COPS9 COPZ1 CORO1A CORO1B COTL1 COX14 COX17 COX19 COX20 COX4I1 COX5A COX5B COX6A1 COX6B1 COX6C COX7A2 COX7A2L COX7B COX7C COX8A COXFA4 CPEB4 CPNE1 CPNE3 CPVL CR1 CRBN CRTAP CSDE1 CSF1R CSF3R CSK CSNK2B CSRNP1 CST3 CST7 CSTA CSTB CTCF CTDNEP1 CTNNBL1 CTR9 CTSA CTSB CTSC CTSD CTSH CTSS CTSW CTSZ CUL1 CUTA CWC15 CWC22 CWF19L2 CX3CR1 CXCR1 CXCR2 CYB5R3 CYBA CYBB CYBC1 CYC1 CYCS CYFIP2 CYLD CYP4F3 CYSLTR1 CYSTM1 CYTH1 DAD1 DAP3 DAPP1 DBI DCAF12 DCAF7 DCTN1 DCTN2 DCTN3 DCXR DDOST DDT DDX1 DDX17 DDX18 DDX24 DDX27 DDX39A DDX42 DDX46 DDX5 DDX6 DDX60L DECR1 DEGS1 DEK DENND10 DENR DERL2 DGUOK DHX15 DHX36 DHX9 DIAPH1 DMTN DMXL2 DNAJA1 DNAJB1 DNAJB9 DNAJC10 DNAJC13 DNAJC15 DNAJC19 DNAJC3 DNAJC7 DNAJC8 DNM2 DNMT1 DNTTIP1 DNTTIP2 DOCK5 DOK2 DOK3 DPH3 DPP7 DPY30 DPYD DPYSL2 DRAM2 DRAP1 DSTN DTX3L DUSP2 DUSP22 DUSP23 DUSP6 DUT DYNC1H1 DYNC1I2 DYNC1LI1 DYNLL1 DYNLL2 DYNLRB1 DYNLT1 DYSF ECE1 ECH1 ECHDC1 ECHS1 EDF1 EEA1 EEF1A1 EEF1B2 EEF1D EEF2 EFCAB14 EGR1 EID1 EIF1AX EIF1AY EIF2A EIF2AK2 EIF2S1 EIF2S2 EIF2S3 EIF3A EIF3D EIF3E EIF3F EIF3G EIF3H EIF3I EIF3J EIF3K EIF3M EIF4A2 EIF4B EIF4E2 EIF4E3 EIF4EBP1 EIF4EBP2 EIF4G1 EIF4G2 EIF4G3 EIF4H EIF5 EIF5A EIF5B EIF6 ELF1 ELOB ELOC ELOVL1 EMB EMC10 EMC4 EMC6 EMILIN2 EML4 EMP3 ENO1 ENSA ENTPD1 ENTPD4 ENY2 EPC1 EPRS1 EPS15 EPSTI1 ERAP1 ERGIC3 ERH ERICH1 ERLEC1 ERP29 ERP44 ESCO1 ESD ETFA ETS1 EVI2A EVL EWSR1 EZR FAAP20 FAM107B FAM174C FAM204A FAM32A FAM50A FAM89B FAS FAU FBL FBXO7 FBXW2 FCER1G FCGR1A FCGR2A FCGR3B FCMR FCN1 FFAR2 FGFBP2 FGFR1OP2 FGL2 FGR FIBP FKBP15 FKBP1A FKBP2 FKBP3 FKBP8 FLI1 FLNA FLOT2 FNBP1 FNBP4 FNDC3B FNTA FOS FOSL2 FOXN2 FOXN3 FOXP1 FPR1 FPR2 FRG1 FRYL FTL FUBP1 FUNDC2 FURIN FUS FXR1 FXYD5 FYB1 FYN FYRD1 FYTTD1 G0S2 G3BP1 G3BP2 G6PD GAB2 GADD45GIP1 GALNT1 GAPDH GAS7 GATAD2A GBP1 GBP4 GBP5 GCC2 GDI2 GHITM GIMAP1 GIMAP2 GIMAP4 GIMAP6 GIMAP7 GIMAP8 GIT2 GLB1 GLG1 GLIPR1 GLO1 GLRX GLTP GLUD1 GLUL GNA13 GNB1 GNG5 GNL3 GNLY GNS GOLGA4 GOLGA7 GOLPH3 GPBP1 GPI GPX1 GPX4 GRB2 GRN GRSF1 GSAP GSK3B GSTK1 GSTO1 GSTP1 GTF2A2 GTF2F1 GTF2H5 GTF3A GTF3C6 GUK1 GUSB GYPC GZMA GZMB GZMH GZMM H1-10 H1-2 H1-3 H1-4 H2AC6 H2AZ1 H2AZ2 H3-3A H3-3B H4C3 HACD4 HADHA HAX1 HBA1 HBA2 HBB HBD HBM HBP1 HBQ1 HCST HDAC1 HDAC2 HECTD1 HEMGN HEXB HHEX HIGD2A HINT1 HK1 HK3 HLA-A HLA-DMA HLA-DMB HLA-DPA1 HLA-DPB1 HLA-DQA1 HLA-DQA2 HLA-DQB1 HLA-DRA HLA-DRB1 HLA-F HM13 HMGB1 HMGB2 HMGN1 HMGN2 HMGN3 HMOX1 HMOX2 HNRNPA0 HNRNPA1 HNRNPA2B1 HNRNPA3 HNRNPAB HNRNPC HNRNPD HNRNPDL HNRNPH1 HNRNPH2 HNRNPK HNRNPL HNRNPM HNRNPR HNRNPU HOOK2 HOOK3 HP1BP3 HRH2 HSBP1 HSD17B10 HSD17B11 HSP90AA1 HSP90AB1 HSP90B1 HSPA4 HSPA5 HSPA8 HSPA9 HSPB1 HSPD1 HSPE1 HTATSF1 HVCN1 HYCC2 IARS2 ICAM2 ICE1 ID2 IDH2 IDH3B IDH3G IDS IER5 IFI16 IFI27L2 IFI35 IFI44 IFI44L IFI6 IFIH1 IFIT1 IFIT2 IFIT3 IFITM1 IFITM2 IFNGR1 IFT20 IFT25 IGBP1 IGF2R IGSF6 IK IKZF3 IL10RA IL16 IL1B IL1R2 IL1RN IL2RG IL32 IL6ST IL7R ILF2 ILF3 ILK IMP3 IQGAP1 IQGAP2 IQSEC1 IRAG2 IRAK3 IRF1 IRF2BP2 IRF3 IRF7 IRS2 ISCU ISG15 ITCH ITGA4 ITGAL ITGAX ITGB1 ITGB2 JAK1 JTB JUN JUND KARS1 KCNAB2 KCNE3 KCNJ15 KCTD12 KCTD20 KDELR1 KDM1B KGD4 KHDRBS1 KIF2A KLF10 KLF2 KLF4 KLF6 KLRD1 KMT2A KMT2E KMT5B KPNA4 KPNB1 KRT10 KTN1 LACTB LAIR1 LAMP1 LAMTOR1 LAMTOR2 LAMTOR3 LAP3 LAPTM4A LARP1 LARP7 LARS1 LASP1 LAT2 LBH LBR LCK LDHA LDHB LEPROT LEPROTL1 LGALS1 LGALS2 LGALS9 LILRA2 LILRB1 LIMD2 LIMK2 LIMS1 LIPA LMAN2 LMO2 LMO4 LNPEP LPAR6 LPIN2 LPXN LRP1 LRPAP1 LRRFIP1 LSM1 LSM10 LSM14A LSM3 LSM4 LSM5 LSM6 LSM7 LSM8 LTA4H LTAP1 LTB LUC7L3 LY6E LY86 LYAR LYPLA1 LYRM2 LYSMD2 LYST LYZ M6PR MACF1 MACROH2A1 MAFB MAP1LC3B2 MAP2K1 MAP2K2 MAP3K5 MAP7D1 MAPK1IP1L MAPKAP1 MARCKS MARK2 MAST3 MAT2B MAX MBD2 MBD4 MBNL1 MBOAT7 MCMBP MCTP2 MCUB MDH1 MDH2 MDM2 MEAF6 MED10 MED28 MED4 MEF2A MEF2C MEF2D MESD METAP2 METTL26 METTL9 MFF MFNG MFSD1 MGAM MGAT1 MGAT4A MGST3 MIA2 MIA3 MICOS10 MICOS13 MIDN MIEN1 MIER1 MIMS2 MIS18BP1 MITD1 MKNK1 MKRN1 MLEC MLX MME MMP24OS MMP25 MOB1A MORF4L1 MOSPD2 MPC1 MPEG1 MPHOSPH8 MPLKIP MPP1 MRFAP1 MRFAP1L1 MRPL16 MRPL18 MRPL20 MRPL21 MRPL23 MRPL33 MRPL34 MRPL41 MRPL43 MRPL51 MRPL52 MRPL54 MRPL55 MRPL57 MRPS15 MRPS18B MRPS18C MRPS21 MRPS34 MRPS5 MRPS6 MRPS7 MS4A6A MS4A7 MSL3 MSN MT-ATP6 MT-ATP8 MT-CO1 MT-CO2 MT-CO3 MT-CYB MT-ND1 MT-ND2 MT-ND3 MT-ND4 MT-ND4L MT-ND5 MT2A MTCH1 MTDH MTIF3 MTMR14 MTPN MX1 MX2 MXI1 MYCBP2 MYD88 MYDGF MYL12A MYL12B MYL6 MYLIP MYO1G MZT2B N4BP2L2 NAA20 NAA38 NAAA NACA NAGA NAGK NAMPT NAP1L1 NAP1L4 NAPA NARS1 NASP NBEAL2 NCBP2 NCBP3 NCKAP1L NCOA3 NCOR1 NCOR2 NDFIP1 NDUFA1 NDUFA10 NDUFA11 NDUFA12 NDUFA13 NDUFA2 NDUFA3 NDUFA5 NDUFA6 NDUFAB1 NDUFAF3 NDUFAF8 NDUFB1 NDUFB10 NDUFB11 NDUFB2 NDUFB3 NDUFB4 NDUFB5 NDUFB7 NDUFB8 NDUFB9 NDUFC1 NDUFC2 NDUFS2 NDUFS3 NDUFS4 NDUFS5 NDUFS6 NDUFS7 NDUFS8 NECAP2 NEDD8 NEDD9 NEMF NFIL3 NFIX NFKB1 NFKBIZ NHP2 NIBAN1 NICOL1 NIFK NIPSNAP2 NKG7 NME3 NMI NMT1 NOL7 NOL8 NONO NOP53 NOP56 NOP58 NOSIP NPC2 NPEPPS NPL NPM1 NPTN NSA2 NSD1 NSRP1 NT5C3A NUB1 NUCB2 NUCKS1 NUCLEOLIN NUDC NUDT16 NUDT5 NUP214 NUP62 NUTF2 OAS1 OAS2 OAZ1 OCIAD1 OFD1 OGA OGDH OOEP ORAI1 ORMDL1 ORMDL2 OSBPL2 OST4 OSTC OSTF1 OTUB1 OTUD5 OXA1L OXR1 P4HB PA2G4 PABPC1 PABPC4 PAIP2 PAK1 PAK2 PAPOLA PARK7 PARP1 PARP14 PARP4 PARP9 PARVG PAXBP1 PAXX PBRM1 PCGF5 PCM1 PCMT1 PCNP PDCD10 PDCD2 PDCD5 PDCD6 PDCD6IP PDE4B PDHB PDIA3 PDIA6 PDLIM2 PDS5A PDXK PEBP1 PELI1 PFDN1 PFDN2 PFDN5 PFDN6 PFN1 PGGHG PGLS PHACTR1 PHB1 PHB2 PHC2 PHF11 PHF14 PHPT1 PIK3CD PIK3IP1 PIK3R1 PILRA PIN1 PITPNB PJA2 PKM PLAAT4 PLAC8 PLAUR PLBD1 PLCG2 PLCL2 PLD3 PLEKHA2 PLEKHJ1 PLEKHO1 PLIN2 PLP2 PLPBP PLSCR1 PMAIP1 PMPCB PNISR PNN PNRC1 PNRC2 POLE3 POLE4 POLR1D POLR1H POLR2B POLR2E POLR2F POLR2G POLR2I POLR2J POLR2K POLR2L POMP POU2F2 PPA1 PPCS PPDPF PPHLN1 PPIA PPIB PPID PPIE PPIF PPIG PPIP5K2 PPM1G PPP1CA PPP1CB PPP1CC PPP1R10 PPP1R11 PPP1R18 PPP1R7 PPP2CA PPP2R1A PPP2R5C PPP2R5E PPP3CA PPP4R3A PPP4R3B PPP6C PQBP1 PRDM2 PRDX1 PRDX3 PRELID1 PRF1 PRKACA PRKACB PRKAR1A PRKCB PRKD2 PRKDC PRMT1 PRMT2 PRNP PROK2 PRP4K PRPF40A PRPF6 PRR13 PRRC2C PSAP PSENEN PSIP1 PSMA1 PSMA2 PSMA3 PSMA4 PSMA5 PSMA7 PSMB1 PSMB2 PSMB3 PSMB4 PSMB6 PSMB7 PSMB8 PSMB9 PSMC1 PSMC2 PSMC3 PSMC5 PSMC6 PSMD12 PSMD13 PSMD2 PSMD4 PSMD7 PSMD8 PSME1 PSME2 PSME3IP1 PSMF1 PSMG2 PSTPIP2 PTAFR PTBP1 PTGES3 PTMA PTP4A2 PTPN1 PTPN18 PTPN2 PTPN6 PTPRA PTPRC PTTG1IP PUF60 PUM1 PXN PYCARD PYGL PYHIN1 PYURF QPCT R3HDM2 R3HDM4 RAB10 RAB11FIP1 RAB14 RAB29 RAB2A RAB31 RAB5A RAB5C RAB5IF RABAC1 RABGAP1L RAC1 RAC2 RACK1 RAD21 RAD23A RAN RANBP1 RAP1B RAP2B RASGRP2 RASSF4 RBBP4 RBBP6 RBBP7 RBCK1 RBIS RBL2 RBM17 RBM22 RBM26 RBM3 RBM39 RBM5 RBM6 RBM8A RBMS1 RBMX RBP7 RBX1 RCSD1 RDH11 RECQL REEP5 RER1 RERE RESF1 RETN REX1BD RFC1 RGS10 RGS19 RHBDF2 RHOA RHOC RHOQ RIGI RIN3 RIOK3 RIPK2 RNASEH2B RNASEH2C RNASET2 RNF10 RNF114 RNF130 RNF149 RNF181 RNF19A RNF213 RNF216 RNF24 RNF7 RNH1 RNPC3 RNPEPL1 RO60 ROMO1 RPAP3 RPF1 RPL10 RPL10A RPL11 RPL12 RPL13 RPL13A RPL14 RPL15 RPL18 RPL18A RPL19 RPL21 RPL22 RPL22L1 RPL23 RPL23A RPL24 RPL26 RPL27 RPL27A RPL28 RPL29 RPL3 RPL30 RPL31 RPL32 RPL34 RPL35 RPL35A RPL36 RPL36AL RPL37 RPL37A RPL38 RPL39 RPL4 RPL41 RPL5 RPL6 RPL7 RPL7A RPL7L1 RPL8 RPL9 RPLP0 RPLP1 RPLP2 RPN2 RPS10 RPS11 RPS12 RPS13 RPS14 RPS15 RPS15A RPS16 RPS17 RPS18 RPS19 RPS19BP1 RPS2 RPS20 RPS21 RPS23 RPS24 RPS25 RPS26 RPS27 RPS27A RPS27L RPS28 RPS29 RPS3 RPS3A RPS4X RPS4Y1 RPS5 RPS6 RPS7 RPS8 RPS9 RPSA RRBP1 RSF1 RSL1D1 RSL24D1 RSRC2 RSRP1 RSU1 RTN4 RTRAF RUBCNL RUNX3 RWDD1 S100A10 S100A4 S100A6 S100A8 S100A9 S100P S1PR4 SAMD9 SAMD9L SAMHD1 SAP18 SAP30BP SARAF SASH3 SAT1 SAT2 SBDS SBF2 SCAF11 SCAMP2 SCAND1 SCFD1 SCIMP SCNM1 SCP2 SCPEP1 SDF2 SDF2L1 SDHC SDHD SEC11A SEC11C SEC13 SEC31A SEC61B SEC61G SEC62 SEC63 SELENOF SELENOH SELENOS SELENOT SELENOW SELPLG SEM1 SERBP1 SERF2 SERP1 SERPINB1 SERPINB6 SERPINB9 SET SETD2 SF1 SF3A3 SF3B1 SF3B2 SF3B5 SF3B6 SFPQ SFT2D1 SFT2D2 SGK1 SH2B3 SH3BGRL SH3BGRL3 SH3BP5 SH3KBP1 SHISA5 SHKBP1 SHTN1 SIGIRR SIRPB1 SIVA1 SKP1 SLAIN2 SLAMF7 SLC12A6 SLC20A1 SLC25A11 SLC25A3 SLC25A37 SLC25A39 SLC25A5 SLC25A6 SLC2A3 SLC2A6 SLC31A2 SLC38A1 SLC3A2 SLC4A1 SLC71A2 SLC7A7 SLCO3A1 SLFN5 SLIRP SLK SLTM SMAD2 SMAP1 SMARCA5 SMARCC2 SMC1A SMC3 SMC5 SMDT1 SMIM10L1 SMIM14 SMIM26 SMU1 SNAP23 SNCA SNF8 SNN SNRNP200 SNRNP27 SNRPB SNRPB2 SNRPC SNRPD1 SNRPD2 SNRPD3 SNRPE SNRPF SNRPG SNU13 SNW1 SNX1 SNX10 SNX17 SNX18 SNX2 SNX20 SNX3 SNX5 SNX6 SOD1 SOD2 SON SP1 SP100 SP140L SPART SPCS1 SPCS2 SPCS3 SPN SPOP SPSB3 SPTBN1 SPTLC2 SPTSSA SQOR SQSTM1 SREK1IP1 SRI SRP14 SRP19 SRP54 SRP72 SRP9 SRPRA SRRM1 SRRM2 SRRT SRSF1 SRSF10 SRSF11 SRSF2 SRSF3 SRSF4 SRSF5 SRSF6 SRSF7 SRSF9 SS18L2 SSB SSBP1 SSNA1 SSR1 SSR2 SSR3 SSR4 SSU72 ST13 ST3GAL5 STAG2 STARD3NL STARD7 STAT1 STAT2 STEAP4 STING1 STIP1 STK17A STK17B STK38 STMP1 STRADB STUB1 STX16 STX7 STX8 STXBP2 SUB1 SUCLG1 SUMO1 SUMO2 SUMO3 SUN2 SUPT16H SUPT20H SUPT4H1 SUPT5H SUZ12 SYF2 SYK SYNCRIP SYNE1 SYNE2 SYNGR2 SYNRG SYTL3 TADA3 TAF15 TAF1D TAF7 TAGLN2 TAP1 TAP2 TASOR TBC1D10C TBC1D5 TBCA TBCB TBCC TCEA1 TCERG1 TCF25 TCP1 TDG TENT5C TES TET2 TFAM TFEC TGFB1 TGFBI THOC2 THOC7 TIA1 TIAL1 TIMM13 TIMM8B TIMMDC1 TIMP1 TIMP2 TIPE2 TIPRL TKT TLE5 TLK1 TLN1 TLR1 TLR4 TM9SF2 TM9SF3 TMA7 TMBIM4 TMBIM6 TMC8 TMCO1 TMED10 TMED4 TMED9 TMEM123 TMEM131 TMEM147 TMEM14B TMEM160 TMEM165 TMEM167A TMEM179B TMEM183A TMEM205 TMEM208 TMEM219 TMEM230 TMEM258 TMEM259 TMEM59 TMEM9B TMOD3 TMPO TMSB10 TMSB4X TMT1A TMX1 TNFAIP2 TNFAIP8 TNFSF10 TNKS2 TNRC6A TOMM20 TOMM22 TOMM7 TOP2B TPI1 TPM3 TPP1 TPP2 TPRKB TPST2 TPT1 TRA2A TRA2B TRAF3IP3 TRAFD1 TRAM1 TRAPPC1 TRAPPC2L TRAPPC3 TRAPPC4 TRAPPC6A TREM1 TRIB1 TRIM22 TRIM25 TRIM27 TRIM38 TRIM44 TRIM56 TRIM58 TRIP11 TRIR TRMT112 TSC22D3 TSEN34 TSLIG1 TSPAN14 TSPO TSPYL2 TSTD1 TTC1 TTC14 TTC3 TUBA1B TUBB TUBGCP2 TUFM TUT7 TWF2 TXN2 TXNDC12 TXNDC17 TXNIP TXNL1 TXNL4A TXNRD1 TYMP TYROBP U2AF2 U2SURP UBA3 UBA52 UBAP1 UBB UBE2A UBE2D2 UBE2E1 UBE2G2 UBE2H UBE2I UBE2K UBE2L3 UBE2L6 UBE2N UBE2Q1 UBE2V2 UBE3A UBE4A UBL5 UBQLN1 UBTF UBXN1 UCP2 UFC1 UFD1 UFL1 UFM1 UGP2 UHMK1 UNC119 UPP1 UQCR10 UQCR11 UQCRB UQCRC1 UQCRC2 UQCRFS1 UQCRH UQCRQ URI1 USP1 USP10 USP16 USP25 USP32 USP33 USP48 USP7 UTRN UXT VAMP2 VAMP5 VAMP8 VBP1 VCAN VCL VCP VDAC1 VDAC2 VDAC3 VEZF1 VIM VMA21 VNN2 VPS13C VPS28 VPS29 VPS36 VPS4B VRK2 WAC WAPL WARS1 WBP11 WDR33 WDR45B WDR82 WDR83OS WIPF1 WNK1 WSB1 WTAP XAF1 XBP1 XIAP XPO6 XRCC5 XRCC6 XRN1 XRN2 YBX1 YBX3 YTHDF2 YWHAB YWHAE YWHAH YWHAQ YWHAZ ZBED11 ZBTB1 ZBTB38 ZC3H13 ZC3H15 ZC3H7A ZC3HAV1 ZCRB1 ZDHHC18 ZEB2 ZFAND6 ZFP36L2 ZFR ZKSCAN1 ZMAT2 ZNF106 ZNF207 ZNF217 ZNF281 ZNF385A ZNF638 ZNF644 ZNF652 ZNF655 ZNF706 ZNHIT1 ZRANB2 ZRSR2

Column: 42003_2024_7289_MOESM4_ESM.xlsx-Fig_1c_4_xls-names
Genes (2185): AAK1 AAMP ABHD17A ABHD2 ABHD3 ABHD5 ABI1 ABI3 ABRACL ABTB1 ACADVL ACAP1 ACAP2 ACER3 ACO2 ACOX1 ACSL1 ACTB ACTG1 ACTN1 ACTN4 ACTR2 ADA2 ADAM15 ADAM8 ADAP2 ADAR ADCY7 ADD3 ADGRE2 ADGRE3 ADGRE5 ADGRG3 ADI1 ADIPOR1 ADISSP ADM AFF1 AFF4 AGO2 AGO4 AGPAT2 AGPAT3 AGTPBP1 AGTRAP AHCTF1 AHCYL1 AHNAK AHR AIF1 AIMP1 AK2 AKAP17A AKAP9 AKIRIN1 AKNA AKR1A1 ALDH1A1 ALDH2 ALDH3A2 ALDH3B1 ALOX5 ALOX5AP ALPK1 ALPL AMBRA1 AMPD2 ANAPC11 ANAPC15 ANKRD11 ANKRD12 ANKRD13A ANKRD13D ANKRD22 ANKRD44 ANKRD49 ANO6 ANP32A ANP32B ANPEP ANXA1 ANXA11 ANXA2 ANXA4 ANXA5 AP1B1 AP1G1 AP1S2 AP2M1 AP2S1 AP5B1 APBB1IP APIP APLP2 APMAP APOBEC3A APOBEC3C APOBR APOL2 APOL3 APOL6 APP APRT AQP9 ARAP1 ARB2A ARF3 ARFIP1 ARGLU1 ARHGAP15 ARHGAP17 ARHGAP25 ARHGAP26 ARHGAP30 ARHGAP9 ARHGDIB ARHGEF1 ARHGEF10L ARHGEF40 ARID4A ARID4B ARID5A ARIH1 ARL4A ARL4C ARL6IP5 ARL8B ARMH1 ARPC1A ARPC1B ARPC3 ARPC4 ARPC5L ARRB1 ARRB2 ARRDC1 ARRDC3 ARSD ASAP1 ASGR1 ASGR2 ASRGL1 ATF3 ATF5 ATF6 ATF7IP ATG16L2 ATG3 ATM ATOX1 ATP11B ATP1A1 ATP1B3 ATP2A2 ATP2A3 ATP2B1 ATP5F1A ATP5F1B ATP5F1C ATP5F1D ATP5F1E ATP5MC1 ATP5MC2 ATP5MC3 ATP5ME ATP5MF ATP5MG ATP5MJ ATP5MK ATP5PB ATP5PD ATP5PF ATP5PO ATP6AP2 ATP6V0B ATP6V0D1 ATP6V0E1 ATP6V1B2 ATP6V1F ATRAID ATXN1 AZI2 B2M B4GALT5 BANF1 BASP1 BATF3 BAX BAZ1A BAZ2A BAZ2B BCAP29 BCAS2 BCAS3 BCCIP BCKDK BCL2A1 BCL3 BCL6 BCLAF1 BEST1 BICRAL BIN2 BIN3 BIRC3 BLOC1S1 BLOC1S6 BLTP1 BLTP2 BLVRA BLVRB BMPR2 BNIP2 BOD1L1 BORCS7 BRD2 BRD4 BRD8 BRI3 BRK1 BST1 BST2 BTF3 BTF3L4 BTG1 BTG2 BTK BTN2A1 BTN3A1 BTN3A2 BTNL8 C11orf58 C12orf57 C12orf75 C16orf54 C19orf38 C1orf162 C3AR1 C5AR1 C5orf15 CACUL1 CALCOCO1 CALCOCO2 CALHM2 CALHM6 CALM1 CALM2 CALU CAMK1 CAMK1D CAMK2G CAMLG CAMTA1 CANT1 CANX CAPG CAPN2 CAPNS1 CAPRIN1 CAPZA2 CARD16 CARD8 CARD9 CARS2 CASC3 CASP1 CASP8 CAST CAT CBR1 CBX3 CCDC112 CCDC186 CCDC6 CCDC88A CCDC88B CCL3 CCL3L1 CCL4 CCL5 CCNDBP1 CCNG2 CCNK CCNL1 CCR1 CCR2 CCR7 CCSER2 CCT5 CCT6A CCT8 CD14 CD151 CD163 CD164 CD180 CD1D CD2 CD247 CD300C CD300E CD300LF CD302 CD33 CD36 CD3D CD3E CD3G CD4 CD44 CD46 CD48 CD52 CD55 CD68 CD69 CD7 CD74 CD79B CD81 CD82 CD84 CD86 CD93 CD96 CDA CDC123 CDC40 CDC42 CDC42EP3 CDC42SE1 CDC42SE2 CDK11B CDK19 CDKN1A CDKN1B CDKN1C CDKN2D CDS2 CEACAM3 CEBPA CEBPB CEBPG CELF2 CEP63 CERS6 CERT1 CFD CFLAR CFP CGAS CHCHD1 CHCHD10 CHCHD2 CHD1 CHD2 CHD3 CHD9 CHIC2 CHMP1A CHMP2A CHP1 CHST11 CHST15 CHSY1 CIAO2A CIAO2B CIITA CIRBP CIRSR CLCN7 CLDND1 CLEC12A CLEC2B CLEC2D CLEC4E CLEC7A CLINT1 CLK1 CLMN CLNS1A CLTA CLTC CMC1 CMTM2 CMTM3 CMTM7 CNDP2 CNIH1 CNIH4 CNN2 CNOT1 CNPY3 CNTLN COA3 COA4 COA6 COLGALT1 COMMD3 COMMD8 COMMD9 COMT COP1 COPE COPS9 COPZ1 COQ10B CORO1A COTL1 COX14 COX17 COX4I1 COX5A COX5B COX6A1 COX6B1 COX6C COX7A2 COX7A2L COX7B COX7C COX8A COXFA4 CPD CPEB4 CPNE8 CPPED1 CPQ CPSF2 CPT1A CPVL CR1 CREB1 CREB5 CREBBP CREBRF CREG1 CRISPLD2 CRTAP CRYBG3 CS CSF1R CSF2RB CSF3R CSNK1D CSNK1G2 CSNK2B CSRNP1 CSRP1 CST3 CST7 CSTA CSTB CTBP2 CTDNEP1 CTNNA1 CTNNBL1 CTNND1 CTSA CTSB CTSC CTSD CTSH CTSL CTSO CTSS CTSW CTSZ CUL1 CUL3 CUX1 CWC25 CX3CR1 CXCL8 CXCR1 CXCR2 CXCR4 CYB5R4 CYBA CYBB CYC1 CYFIP1 CYFIP2 CYLD CYP1B1 CYP4F3 CYRIB CYSTM1 CYTH1 CYTH4 CYTIP DAZAP2 DBI DCAF7 DDIT3 DDIT4 DDT DDX17 DDX18 DDX24 DDX3X DDX5 DDX6 DDX60L DECR1 DEDD2 DEF6 DEK DELE1 DENND10 DENND3 DENND5A DERA DGAT2 DGLUCY DHRS4L2 DHRS7 DIAPH2 DIP2B DIPK2A DMXL2 DNAJB1 DNAJB6 DNAJB9 DNAJC10 DNAJC13 DNAJC15 DNAJC7 DNM1L DOCK5 DOK2 DOK3 DPEP2 DPP7 DPYD DPYSL2 DRAM1 DRAM2 DSE DUSP1 DUSP2 DUSP23 DUSP3 DUSP6 DYNC1H1 DYNC1I2 DYNLL1 DYNLT1 DYRK1A DYSF EAPP ECE1 ECH1 ECHDC1 ECHS1 EDF1 EEA1 EEF1A1 EEF2 EFCAB14 EFHD2 EFTUD2 EGLN1 EGR1 EHD1 EID1 EIF2A EIF2AK2 EIF2AK4 EIF2S1 EIF2S2 EIF2S3 EIF3A EIF3D EIF3E EIF3F EIF3G EIF3H EIF3I EIF3K EIF3M EIF4A2 EIF4B EIF4E2 EIF4EBP1 EIF4G1 EIF5 EIF6 ELF1 ELF2 ELK3 ELMO1 ELOB ELOVL1 ELOVL5 EMC10 EMD EMILIN2 EML4 EMP3 ENO1 ENSA ENY2 EPB41 EPB41L3 EPC1 EPRS1 EPSTI1 ERCC1 ERGIC1 ERGIC3 ERH ERICH1 ERP29 ERP44 ESCO1 ESD ETFA ETFB ETHE1 ETS1 EVI2A EVI2B EVI5 EVL EZH1 F13A1 FADS1 FAM107B FAM110A FAM177A1 FAM204A FAM241A FAM53C FAM8A1 FAS FBP1 FBRS FBXO33 FBXW7 FCER1G FCGR1A FCGR2A FCGR3B FCGRT FCHO2 FCMR FCN1 FES FEZ2 FFAR2 FGD2 FGD3 FGD6 FGFBP2 FGL2 FGR FIBP FKBP15 FKBP1A FKBP2 FKBP8 FLNA FLOT1 FLOT2 FMNL1 FMR1 FNDC3B FNIP2 FOLR2 FOSB FOSL2 FOXN2 FOXO3 FPR1 FPR2 FRAT2 FRY FTL FUCA1 FUCA2 FUNDC2 FUOM FURIN FXYD5 FYB1 G0S2 GAA GAB2 GABARAPL1 GABARAPL2 GAPDH GAPT GAS7 GASK1B GATAD1 GATAD2A GATAD2B GBP1 GBP2 GBP3 GBP4 GCA GCC2 GCH1 GDI1 GDI2 GET3 GGTA1 GHITM GIMAP1 GIMAP2 GIMAP4 GIMAP8 GK GLB1 GLIPR1 GLMP GLRX GLT1D1 GLTP GLUD1 GLUL GM2A GMCL1 GMFG GMIP GNA13 GNAI3 GNAQ GNB2 GNB4 GNG2 GNG5 GNLY GNPDA1 GNPTG GNS GOLGA2 GOLGB1 GOLIM4 GOLM2 GPBAR1 GPBP1 GPCPD1 GPI GPN3 GPR65 GPSM3 GPX1 GPX4 GRAMD1A GRHPR GRINA GRK3 GRK6 GRN GRSF1 GSAP GSN GSTK1 GSTO1 GSTP1 GTF2A2 GTF2H5 GTF3C6 GUSB GYPC GZMA GZMB GZMH GZMM H1-0 H1-10 H1-2 H1-3 H2AJ H2AZ1 H2AZ2 H3-3A H3-3B H4C3 HACD4 HADHA HADHB HAPSTR1 HBA1 HBA2 HBB HBP1 HCAR3 HCLS1 HDAC9 HDGF HDLBP HEBP1 HECA HERC5 HERPUD2 HEXA HEXB HGF HHEX HIF1A HIGD2A HK1 HK3 HLA-A HLA-B HLA-C HLA-DMA HLA-DMB HLA-DPA1 HLA-DPB1 HLA-DQA1 HLA-DQA2 HLA-DQB1 HLA-DRA HLA-DRB1 HLA-DRB5 HLA-E HM13 HMGN1 HMGN3 HMOX1 HMOX2 HNMT HNRNPA0 HNRNPA1 HNRNPAB HNRNPD HNRNPH2 HNRNPR HOOK3 HOPX HPSE HSBP1 HSD17B10 HSD17B11 HSD17B4 HSDL2 HSH2D HSP90AA1 HSP90AB1 HSP90B1 HSPA5 HSPA6 HSPA8 HSPH1 HYCC2 IARS2 ICAM1 ICAM2 ICAM3 ID2 IDH1 IDH3G IDI1 IER2 IER3 IFI27L2 IFI30 IFI35 IFI44 IFI44L IFIT1 IFIT2 IFIT3 IFITM1 IFITM2 IFITM3 IFNAR1 IFNGR1 IFNGR2 IFRD1 IGF2R IGSF6 IK IKBIP IKZF3 IL10RA IL15 IL16 IL18 IL1B IL1R2 IL1RN IL27RA IL2RG IL32 IL4R IL6ST IL7R ILK IMMT INPP5D INTS6 IPMK IPO7 IQGAP1 IQSEC1 IRAG2 IRAK3 IRF1 IRF2BP2 IRF5 IRF8 IRS2 ISCU ISG15 ISG20 ITGA4 ITGAX ITGB2 ITM2A ITM2B ITPK1 ITPRID2 ITPRIP ITPRIPL2 IVNS1ABP JAK1 JAK2 JAK3 JARID2 JCHAIN JMJD1C JMJD6 JOSD2 JPT1 JTB JUN JUNB JUND KARS1 KAT6A KAT7 KATNBL1 KBTBD2 KCNE3 KCNJ15 KCNK6 KCTD12 KDELR1 KDELR2 KDM1B KDM2A KDM4B KDM5A KDM5B KDM6B KIAA0040 KIAA0232 KIAA0930 KIF1B KIF2A KLF10 KLF11 KLF2 KLF3 KLF4 KLF7 KLHL2 KLHL24 KLRB1 KLRD1 KMT2E KPNB1 KTN1 KYNU LACTB LAIR1 LAMP2 LAMTOR1 LAMTOR2 LAMTOR4 LAP3 LAPTM4A LARP1 LASP1 LBH LBR LCK LCP2 LDHA LDHB LEPROT LFNG LGALS1 LGALS2 LGALS3 LGALS8 LGALS9 LILRA1 LILRA5 LILRB1 LILRB2 LILRB3 LILRB4 LIMK2 LIMS1 LIPA LITAF LMBRD1 LMO2 LMO4 LPAR6 LPIN2 LPP LRIF1 LRMDA LRP1 LRP10 LRPAP1 LRRC25 LRRC59 LRRC8D LRRK2 LSM4 LSM6 LSP1 LST1 LTA4H LTAP1 LTB LTBR LY6E LY86 LY96 LYAR LYL1 LYN LYPLA1 LYRM2 LYZ M6PR MACF1 MACROH2A1 MAEA MAFB MAN1A1 MAN2A2 MAP1LC3B MAP2K1 MAP2K4 MAP3K1 MAP3K2 MAP3K20 MAP3K5 MAP3K7CL MAP3K8 MAP4K4 MAP7D1 MAPK1 MAPK14 MAPK3 MAPKAPK2 MAPKAPK3 MARCO MARF1 MARK2 MAST3 MAT2A MAX MBD2 MBD4 MBD6 MBOAT7 MBP MCEMP1 MCL1 MCMBP MCTP2 MCTS1 MCUB MDH1 MDH2 MDM4 ME2 MECP2 MED15 MED25 MEF2A MEF2C MEF2D MEGF9 METAP2 METTL9 MFSD1 MGAM MGAT1 MGAT4A MGRN1 MGST1 MGST2 MGST3 MICOS10 MICOS13 MICU1 MIDN MIER1 MILR1 MIS18BP1 MKLN1 MKNK1 MKNK2 MLEC MLF2 MLLT6 MME MMP25 MNDA MOB1A MOB3A MORF4L2 MPC1 MPDU1 MPEG1 MPG MPHOSPH8 MPPE1 MPV17 MPZL1 MRPL13 MRPL14 MRPL16 MRPL18 MRPL20 MRPL21 MRPL23 MRPL27 MRPL33 MRPL41 MRPL51 MRPL52 MRPL57 MRPS18C MRPS21 MRPS34 MRPS35 MRPS5 MRPS7 MS4A4A MS4A6A MS4A7 MSL1 MSRB1 MT-ATP6 MT-ATP8 MT-CO1 MT-CO2 MT-CO3 MT-ND1 MT-ND2 MT-ND3 MT-ND4 MT-ND5 MT2A MTCH2 MTDH MTHFD2 MTIF3 MTMR11 MTMR3 MTPN MTSS1 MX1 MX2 MXD1 MYADM MYCBP2 MYCL MYD88 MYDGF MYH9 MYLIP MYO1F MYO1G MYO9B MYOF MZT2A N4BP1 NAA20 NAA38 NAAA NABP1 NACA NADK NAGA NAGK NAMPT NANS NAP1L1 NAPA NAPRT NARF NARS1 NBEAL1 NBEAL2 NBN NCF1 NCF4 NCKAP1L NCOA1 NCOA2 NCOR2 NDE1 NDEL1 NDUFA1 NDUFA10 NDUFA11 NDUFA12 NDUFA13 NDUFA2 NDUFA3 NDUFA6 NDUFA8 NDUFA9 NDUFAB1 NDUFAF3 NDUFB1 NDUFB10 NDUFB11 NDUFB2 NDUFB3 NDUFB4 NDUFB5 NDUFB7 NDUFB8 NDUFB9 NDUFC1 NDUFC2 NDUFS3 NDUFS4 NDUFS5 NDUFS6 NDUFS7 NDUFS8 NDUFV3 NEDD8 NEDD9 NEK7 NEXN NFIL3 NFKB2 NFKBIA NFKBIZ NGLY1 NHERF1 NIBAN1 NICOL1 NIFK NIN NINJ1 NIPBL NIPSNAP2 NIPSNAP3A NKG7 NKIRAS2 NLN NLRC4 NLRC5 NLRP1 NLRP3 NMT1 NOAZFP NOP53 NOSIP NOTCH1 NOTCH2 NPC2 NPEPPS NPL NR4A1 NRBF2 NRDC NRG1 NRGN NRIP1 NRROS NSA2 NSD3 NT5C2 NT5C3A NUBP1 NUCB2 NUCKS1 NUDT16 NUDT3 NUDT5 NUFIP2 NUMB NUP153 NUP62 NUP98 OAF OAS1 OAS2 OAZ1 OAZ2 OCIAD2 OFD1 OGA OGFRL1 OLA1 OLIG1 OOEP OPTN ORAI2 OSBPL2 OSBPL8 OSCAR OSER1 OST4 OSTC OTUD5 OTULINL OXA1L OXR1 P2RX4 P2RX7 P4HB PA2G4 PABPC1 PABPC4 PACS1 PACSIN2 PADI2 PADI4 PAFAH1B1 PAIP2 PAN3 PARK7 PARL PARP8 PARVG PATL2 PAXX PBRM1 PBX2 PBXIP1 PCBP1 PCF11 PCIF1 PCMT1 PCMTD1 PCNX1 PDCD4 PDCD5 PDCD6 PDCD6IP PDE3B PDE4B PDHB PDIA3 PDIA6 PDK4 PDLIM5 PDLIM7 PDP1 PDXK PDZD8 PEA15 PELI1 PEPD PFDN2 PFDN5 PFKL PGD PGGHG PGK1 PGLS PGS1 PHACTR1 PHACTR2 PHB2 PHC2 PHF12 PHF20L1 PHF21A PHPT1 PICALM PID1 PIEZO1 PIGS PIGX PIK3AP1 PIK3CD PIK3IP1 PIK3R1 PIK3R5 PIM1 PIM2 PIP4K2A PIP4P2 PITPNA PJA2 PKM PKN2 PLA2G7 PLAC8 PLAGL2 PLAUR PLBD1 PLBD2 PLCG2 PLD3 PLEC PLEK PLEKHB2 PLEKHO1 PLIN2 PLK3 PLP2 PLPBP PLPPR2 PLXDC2 PLXNB2 PLXNC1 PLXND1 PNISR PNRC1 POLE4 POLK POLR1D POLR2A POLR2E POLR2G POLR2L POMP POU2F2 PPA1 PPCDC PPCS PPIA PPIB PPIP5K2 PPM1A PPP1CC PPP1R12A PPP1R15A PPP1R15B PPP1R18 PPP1R2 PPP1R3B PPP2CA PPP2R2D PPP2R5A PPP2R5C PPP3CA PPP4R1 PPP4R2 PPT1 PRAM1 PRCP PRDX1 PRDX2 PRDX3 PRDX4 PRDX6 PRELID1 PREX1 PRF1 PRKACB PRKCD PRKD2 PRKDC PRMT2 PRMT2IP PRNP PROK2 PRP4K PRPF38B PRPF40A PSAP PSD4 PSENEN PSIP1 PSMA1 PSMA2 PSMA3 PSMA4 PSMA5 PSMA7 PSMB1 PSMB2 PSMB3 PSMB5 PSMB6 PSMB7 PSMB8 PSMC2 PSMD8 PSME2 PSMF1 PSMG2 PSTPIP2 PTAFR PTBP1 PTDSS1 PTEN PTGES3 PTGIR PTGS2 PTMA PTP4A2 PTPN12 PTPN18 PTPN2 PTPRC PTPRE PTPRJ PTRHD1 PTTG1IP PUM1 PXN PYCARD PYGL PYHIN1 PYURF QPCT QSER1 R3HDM4 RAB10 RAB11FIP1 RAB21 RAB31 RAB32 RAB34 RAB37 RAB5A RAB5C RAB5IF RAB8B RAC2 RACK1 RAD21 RAF1 RALBP1 RAN RAP2B RAPGEF1 RAPGEF2 RARA RARS1 RASA2 RASAL3 RASGRP2 RASGRP4 RASSF2 RASSF3 RASSF4 RASSF5 RB1CC1 RBBP4 RBBP6 RBBP8 RBIS RBL2 RBM23 RBM3 RBM33 RBM38 RBM39 RBM47 RBP7 RBX1 RC3H1 RCBTB2 RCC2 RDH11 RDX REEP3 REEP4 REEP5 RELA RERE RESF1 RETN RFK RFLNB RGL2 RGS10 RGS2 RHOA RHOB RHOC RHOH RHOQ RICTOR RIGI RIN2 RIN3 RIPK1 RIPK2 RIPOR2 RIT1 RLF RNASE2 RNASE6 RNASEH2C RNASET2 RNF10 RNF11 RNF13 RNF130 RNF135 RNF145 RNF149 RNF166 RNF167 RNF181 RNF19A RNF19B RNF213 RNF24 RNF44 RNF7 RNH1 RNPEP ROCK1 ROGDI ROMO1 RPH3A RPL10A RPL11 RPL15 RPL19 RPL22 RPL23 RPL26 RPL27 RPL28 RPL29 RPL35A RPL37A RPL38 RPL4 RPL6 RPL7 RPL7A RPL7L1 RPL8 RPL9 RPLP1 RPN2 RPS11 RPS13 RPS2 RPS24 RPS27 RPS27L RPS29 RPS4Y1 RPS5 RPS6KA1 RPS6KA4 RPS8 RPS9 RRAS RSAD2 RSBN1 RSBN1L RSL1D1 RSL24D1 RSRP1 RTCB RTL8C RTN1 RTN3 RTN4 RTRAF RUBCNL RUFY3 RUNX3 RYBP S100A10 S100A12 S100A4 S100A6 S100A8 S100A9 S100P S100Z S1PR3 S1PR4 SAMD4A SAMD8 SAMD9 SAMD9L SAMHD1 SAMSN1 SARAF SASH3 SAT1 SAT2 SBDS SBF2 SBNO2 SCARB2 SCIMP SCLT1 SCP2 SCPEP1 SDCBP SDHB SDHC SDHD SEC11A SEC14L1 SEC31A SEC61B SEC61G SELENOF SELENOH SELENOK SELL SELPLG SEM1 SEMA4D SENP7 SEPTIN7 SERBP1 SERF2 SERINC1 SERP1 SERPINA1 SERPINB1 SERPINB6 SERPINB8 SERPINB9 SERPING1 SESTD1 SETD7 SF1 SF3B1 SFT2D2 SGK3 SH2B3 SH3BGRL SH3BGRL3 SH3BP1 SH3BP5 SH3GLB1 SH3KBP1 SHISA5 SHKBP1 SHOC2 SHTN1 SIK3 SIL1 SIPA1 SIPA1L1 SIRPB1 SKAP1 SKAP2 SKIC8 SLA SLAMF7 SLC11A1 SLC12A6 SLC12A9 SLC15A4 SLC1A5 SLC24A4 SLC25A24 SLC25A3 SLC25A37 SLC25A5 SLC25A6 SLC27A3 SLC2A3 SLC2A6 SLC31A1 SLC31A2 SLC35A1 SLC38A1 SLC3A2 SLC43A2 SLC43A3 SLC44A2 SLC46A2 SLC66A3 SLC6A6 SLC7A7 SLCO3A1 SLFN11 SLFN12 SLFN5 SLIRP SLK SMAP2 SMARCD3 SMC1A SMCHD1 SMCO4 SMDT1 SMIM14 SMIM15 SMIM26 SMIM7 SNAP29 SNAPIN SND1 SNF8 SNRK SNRPB2 SNRPC SNRPD3 SNRPE SNRPG SNX1 SNX10 SNX17 SNX2 SNX27 SNX3 SNX4 SNX5 SOCS3 SOD2 SORL1 SORT1 SOS2 SOX4 SP100 SP110 SP3 SPAG9 SPCS3 SPECC1 SPG21 SPI1 SPINT2 SPN SPSB3 SPTBN1 SPTLC2 SPTSSA SPTY2D1 SQOR SREK1IP1 SRGN SRI SRP72 SRPK1 SRPK2 SRSF2 SRSF3 SRSF5 SRSF6 SSB SSBP1 SSH2 SSR1 SSR3 SSR4 ST3GAL5 ST6GAL1 ST8SIA4 STAB1 STAC3 STAG1 STARD7 STAT1 STAT2 STAT3 STAT5B STAT6 STEAP4 STING1 STK10 STK17A STK17B STK4 STK40 STMP1 STT3B STX3 STXBP2 SUCLG1 SUGT1 SULF2 SULT1A1 SUMO2 SUMO3 SUN2 SUPT4H1 SUPT5H SUSD1 SUSD6 SUZ12 SVIL SVIP SYAP1 SYF2 SYK SYNCRIP SYNE1 SYNE2 SYNGR2 SYTL3 TAB2 TACC3 TAF7 TAF9 TAGAP TAGLN2 TALDO1 TAPBP TASOR TBC1D1 TBC1D10C TBC1D14 TBC1D15 TBC1D2 TBC1D9 TBCA TBCC TBL1X TCEAL4 TCF7 TCF7L2 TCIRG1 TCN2 TDP2 TENT5A TERF2IP TESC TET2 TFE3 TFEC TGFB1 TGFBI TGFBR2 TGOLN2 THOC2 THOC7 THRAP3 TIAM1 TIMM10 TIMM13 TIMM17A TIMM8B TIMMDC1 TIMP1 TIPE2 TK2 TKT TLE3 TLE5 TLR1 TLR2 TLR4 TLR7 TLR8 TM9SF2 TM9SF4 TMA16 TMA7 TMBIM4 TMC8 TMCO1 TMED7 TMED9 TMEM131 TMEM147 TMEM14B TMEM14C TMEM154 TMEM164 TMEM165 TMEM167A TMEM170B TMEM176A TMEM176B TMEM179B TMEM205 TMEM208 TMEM219 TMEM256 TMEM258 TMEM33 TMEM71 TMPO TMSB10 TMSB4X TMT1A TMX1 TMX4 TNFAIP3 TNFRSF10C TNFSF10 TNFSF12 TNFSF13B TNIP1 TNRC6B TNS3 TOB1 TOM1 TOMM20 TOMM22 TOPORS TOR2A TPCN1 TPI1 TPM3 TPMT TPP1 TPPP3 TPR TPRG1L TPT1 TRA2A TRAF3IP3 TRAM1 TRANK1 TRAPPC1 TREM1 TRIB1 TRIM25 TRIM44 TRIQK TRMT1 TRPC4AP TRPS1 TSC22D3 TSC22D4 TSEN34 TSNAX TSPAN14 TSPAN4 TSPO TSTD1 TTC7A TTYH3 TUBA1A TUBA1B TUBA4A TUFM TUT7 TWF2 TXN TXN2 TXNDC12 TXNDC17 TXNRD1 TYMP TYROBP TZMP1 UBA52 UBAC1 UBALD2 UBAP1 UBC UBE2B UBE2D3 UBE2E1 UBE2E2 UBE2H UBE2I UBE2K UBE2L6 UBE2R2 UBE2Z UBE3A UBN1 UBR2 UBTF UBXN11 UBXN2B UCHL3 UFM1 UIMC1 UNC119 UNC13D UNC93B1 UPF2 UPP1 UQCC5 UQCR10 UQCR11 UQCRB UQCRC1 UQCRC2 UQCRFS1 UQCRH UQCRQ USP10 USP15 USP32 USP34 USP4 UTP11 UTP3 VAMP2 VAMP3 VAMP5 VAMP8 VAPA VASP VCAN VDAC1 VIM VKORC1 VMA21 VMP1 VNN2 VPS13B VPS13C VPS29 VPS35 VPS36 VPS8 VRK2 VSTM1 VTI1B WAC WARS1 WAS WASF2 WBP2 WDFY1 WDFY3 WDR11 WDR26 WDR83OS WDTC1 WIPF1 WLS WSB1 WTAP WWP2 XAF1 XPC XPO6 XRCC6 YBX1 YBX3 YIF1B YME1L1 YPEL3 YPEL5 YTHDC1 YWHAB YWHAE YWHAG YWHAH YWHAZ ZBED11 ZBTB18 ZC2HC1A ZC3HAV1 ZCCHC2 ZCCHC7 ZDHHC18 ZDHHC20 ZDHHC7 ZEB2 ZFAND2A ZFAND3 ZFAND5 ZFC3H1 ZFHX3 ZFP36 ZFP36L1 ZFP36L2 ZFP91 ZHX1 ZNF106 ZNF148 ZNF276 ZNF281 ZNF292 ZNF33A ZNF385A ZNF394 ZNF652 ZNF703 ZNF706 ZNFX1 ZNG1A ZNG1B ZNHIT1 ZSWIM7
